Paper: PMC9761332 (part 2 of 2)
Gene lists read by software from the paper's tables and supplementary files (Rummagene). Names were converted to human gene symbols, whatever the organism studied; row order is not kept.

Column: Table_2.xlsx-ASFV_HuB20_DEGs_Clusters-Unnamed_5
Caption: HuB20 strains of coexpressed genes based on their expression patterns ( Figure 3C , **S2 Table**)  Host gene counts and DEGs with time series  Click here for additional data file
Genes (25): NR3C2, MMP19, PDPN, ESRP1, AQP3, OLFM1, RASGRP2, TUFT1, SLC46A3, ACKR4, YPEL3, LIPE, NICN1, NCAPH, NTN4, KLF2, KIF2C, HMGB2, FRMD4B, CYB5R3, CTNNBIP1, AURKB, TMEM51, FCHSD2, CDKN2D

Column: Table_2.xlsx-ASFV_HuB20_DEGs_Clusters-Unnamed_7
Caption: HuB20 strains of coexpressed genes based on their expression patterns ( Figure 3C , **S2 Table**)  Host gene counts and DEGs with time series  Click here for additional data file
Genes (41): DOCK6, MTSS1, LTBP3, PPP1R13B, ERC1, TEAD3, MIB2, ITGA5, SERPINB7, GFPT2, RUSC2, DMXL2, PIK3AP1, SLCO4A1, ERRFI1, MYBL2, SH2D3C, SREBF2, MMP1, DUSP4, BUB1B, SEZ6L2, PNPLA2, HECTD4, ATP2B4, RIPOR1, MEF2D, ASAP1, CRLF2, LDLR, FAM20C, SPHK1, TMEM63B, PLOD1, UBASH3B, SLC45A4, IL1RN, NT5DC2, XPO6, MAP4, ARHGAP26

Column: Table_2.xlsx-ASFV_HuB20_DEGs_Clusters-Unnamed_8
Caption: HuB20 strains of coexpressed genes based on their expression patterns ( Figure 3C , **S2 Table**)  Host gene counts and DEGs with time series  Click here for additional data file
Genes (71): ARAP1, DOCK2, ADAMTSL4, TIAM1, ATN1, AGO3, PDE4A, ZCCHC24, LENG8, KSR1, STIM1, ZNF609, RBP4, HTT, NISCH, EMILIN2, EZH1, LRRK1, DHCR24, TBXAS1, GAB2, MLLT6, FOSL2, SPTAN1, DOCK4, TMEM140, CDH23, SMAP2, ATXN1, MICAL3, HERC2, ACO1, JADE2, MYADM, ZDHHC8, RASSF2, ETV6, EXTL3, BBX, PLOD3, PLXNA3, TNFSF10, MYH9, BRD3, ARHGAP31, DSE, FASN, LPL, SUN2, LGALS9, MINK1, ARHGEF6, DENND1A, SLC12A6, IKZF1, ADGRE5, DLL1, GMIP, RFX5, ITPKB, PIK3CD, TLE3, FADS1, SIK2, OSBPL1A, RHBDF2, CHD3, CDC42BPA, ZC3H7B, MAST3, WNK1

Column: Table_2.xlsx-ASFV_HuB20_DEGs_Clusters-down-regulation
Caption: HuB20 strains of coexpressed genes based on their expression patterns ( Figure 3C , **S2 Table**)  Host gene counts and DEGs with time series  Click here for additional data file
Genes (437): SOCS3, RXYLT1, SNX9, MTFR1, TMEM209, IFNGR2, OCSTAMP, EMP1, RWDD1, NAA30, N4BP1, HCAR2, SFTPC, PSMB4, KPNA2, PSMC1, MAPK8, CYSLTR2, NFKBIA, CD40, ALDH1A1, CKB, ATG3, EIF6, PRPF38A, CHORDC1, SMOX, MCUR1, TRAF2, SLAMF7, CCT5, KCTD10, AKAP6, PSMD7, ADPRS, IST1, H3-3B, PDRG1, CLIC2, EIF1B, PSMD1, RBM18, CA4, SLC39A6, SPPL2A, ZFP2, TDG, ID2, RAB2B, RNF146, PLPP1, MCRS1, CASP8, VPS37A, KAT5, MPHOSPH6, EXOSC2, E2F6, PSMB2, DRG1, RCN2, SCCPDH, PFN2, FAM13B, LYSET, TXNL1, RHEB, SCNM1, CDKN3, SMARCE1, NGDN, SYT14, ATP1B1, DDA1, ATF4, PLAA, AZIN1, DUSP3, EXOSC3, RCCD1, ADRM1, POLR3D, ARL4A, POLR1H, PEA15, MRPS30, SLC39A3, SOD2, PPP1R8, ANKRD22, RNF25, TSR2, CCDC82, DUSP1, GCLC, GIMAP2, HSF2, QTRT1, DDX39A, RIPK2, UBQLN1, SLC1A5, HNRNPH1, NQO1, FARSB, BLVRB, OSGIN1, C16orf54, GRWD1, COPRS, SRSF2, PDCD2, ING3, PHF5A, ODC1, VBP1, IL7, ABHD2, UTP18, TSC22D3, DNAJB4, ARG1, TRIM36, WDR75, FTSJ1, MAP3K8, ATF3, ABITRAM, GLUL, RGCC, SOD1, C3, NSFL1C, ARPC1A, PVR, MACC1, RPP30, FJX1, KCMF1, GADD45B, CYTH1, GPS2, DDX52, BLZF1, GTF2H1, NAP1L1, SLC7A11, RABGGTB, RBM8A, PTPRR, CD200R1L, SF3A3, GFOD2, EIF4A3, PSMA3, LZIC, BTG1, ETV3, GCH1, GPR132, WARS2, YRDC, LTV1, IGFBP7, ROPN1L, PSMD10, ATP6V1H, MAGOHB, UBE2A, TXNRD1, DNAJA2, CNOT9, ICAM1, PSMD3, RAB7B, SERTAD1, SQSTM1, IKBKB, UTP11, PTGS2, HSPBP1, PSMC4, GPATCH11, SLC43A2, C12orf43, PIM3, FSAF1, PLIN2, EIF2S1, TIPRL, SRSF7, IER5, AEN, MAFG, ZNF773, TTC23L, RBM7, RRP15, SLC39A8, PRMT5, HSPA8, NR2C2AP, CNBP, PELO, DNAJA1, ACTL6A, VHL, ADORA2A, PPIF, SBDS, RETREG1, SNRPF, RNF115, CHRAC1, FYN, MRPL49, TOMM70, TCP1, PDK4, RBM3, QRSL1, SDSL, CHIC2, EIF4A1, CEBPG, FIP1L1, MRPL15, AHRR, MRPS10, RUFY3, SYS1, KCNN4, WDR4, STK17A, PLEKHJ1, PAK1IP1, KRR1, SPSB1, MRPS18A, PPID, SNAPC2, SNRPB, MED9, CTSL, GPR183, COPS8, EMP3, B4GALT5, BAG1, MCL1, MOB4, REXO2, ANKRD37, PEX16, NAMPT, NUP35, VAMP3, CCT4, DDX39B, BNIP1, VDAC2, NCR1, CIAO2B, PSMD4, EIF3J, BTF3L4, RASGEF1B, DCUN1D1, NDFIP2, POLR1E, P4HA2, RCE1, DNAJC2, RGS10, PCNA, PDCD6, NUDT4, CACYBP, TIMP1, SYNCRIP, RRN3, EIF1, LGALS3, TSPAN12, MCMDC2, PSMD14, MRPL47, PUM3, FBXL14, TICAM1, PSMD6, METTL2A, NFKB2, DNAJB1, ALYREF, WASHC1, NTMT1, PSMG3, TMEM187, PSMB1, TRMT61A, NFKBIE, HINT3, ANGPTL4, UPRT, KLF11, MOB1B, CEP20, SAG, POLR2H, CHCHD4, PSMA7, OSER1, FAS, NEK6, UFD1, EIF1AD, HDGFL3, GNG2, ST8SIA4, GNG10, C1orf52, MARCKSL1, ANXA2, CRLS1, ST7, FOSB, SYF2, HTATIP2, NKIRAS2, EXO5, UBE2D3, PHLDA2, SLC22A3, RBMX, CEP83, SNRNP40, SLC30A1, NOL10, CHMP2B, EMD, DCAF13, TGFA, RCAN1, NFKBIB, KCTD5, GHITM, PTPRE, PHF11, METAP2, LMNA, USP14, PNO1, NDEL1, NAA50, BUB3, TRMT11, VAPA, JMJD6, DRC9, RAB21, DESI1, PLEKHB2, YWHAQ, EAPP, CSRP2, JAML, HSPH1, VEZT, PSMC3, DDX3X, CXCL8, EIF1AX, E2F4, TENT4B, SRSF1, CLTB, FITM2, CNPPD1, G3BP1, CCT3, MED10, ARID4B, EIF4E, YWHAG, MARS2, TMOD3, KIAA1191, SLC3A2, BLOC1S6, ITFG2, RRS1, FRMD3, HMOX1, WDR74, CHTOP, ABT1, TTC1, IRF1, GTF2B, RNF19B, CD9, VMA12, TMA16, CXCL2, ADM, UBXN4, TMEM185B, GMFB, RYK, SH3GLB1, GADD45G, AHSA1, PSMA6, RNF11, BASP1, PSMD8, HSP90AA1, PSMB7, SUGT1, UBB, THAP7, AATF, RPF1, DYNLRB1, TIPARP, DCTN5, SS18, LNPK, POLR2C, RABGEF1, TADA2A, TOMM20, ANXA1, COQ10B, GKAP1, TRNT1

Column: Table_2.xlsx-ASFV_HuB20_DEGs_Clusters-Unnamed_11
Caption: HuB20 strains of coexpressed genes based on their expression patterns ( Figure 3C , **S2 Table**)  Host gene counts and DEGs with time series  Click here for additional data file
Genes (69): EZH2, NR4A1, RB1CC1, GABARAPL1, FCN2, KCNAB2, IGSF23, BDNF, NRP2, TNFSF14, SLC8B1, CCL4, AGO2, DUSP5, SUSD6, MKNK2, OAT, TM4SF19, PHF1, RAB11FIP1, CD247, NOCT, TESC, TMEM26, TNFAIP3, JAG1, PMP22, CLIC4, MOB3A, GRAMD2B, CHMP4B, PRR7, FBXO32, ABHD4, CASP14, RRAD, TNF, GRK5, CCNB1, RASGRP3, HSPB1, DGKD, SERPINE1, TUBA4A, SCIN, TMEM117, FBXO2, CRACDL, FAM219A, RASSF1, PPM1L, REEP1, MLLT11, AREG, ATP6V0D2, PSMD11, SLC23A2, LRRC8C, SLC35E4, PIM2, AMPD3, DSTN, CLCF1, UBE2C, TNFRSF1B, VCP, RHOC, CDKN1C, ARC

Column: Table_2.xlsx-ASFV_HuB20_DEGs_Clusters-Unnamed_12
Caption: HuB20 strains of coexpressed genes based on their expression patterns ( Figure 3C , **S2 Table**)  Host gene counts and DEGs with time series  Click here for additional data file
Genes (37): MAP7D2, TAP1, IDH3A, CYP1B1, TIMM44, LYL1, SGK1, PSMB9, ECHDC1, EXOSC5, MXD3, CSTF2, MAT2A, BIRC3, RUFY1, BMI1, ATP13A3, IFIH1, LTB4R, DKC1, ERLIN1, TXNIP, UTP4, GAR1, GIMAP7, FLT1, CSF3, CTPS1, IL1A, FAM111B, PNPT1, DDX18, IL1B, PHACTR1, PA2G4, SET, SELENOI

Column: Table_2.xlsx-ASFV_HuB20_DEGs_Clusters-Unnamed_14
Caption: HuB20 strains of coexpressed genes based on their expression patterns ( Figure 3C , **S2 Table**)  Host gene counts and DEGs with time series  Click here for additional data file
Genes (23): MRPS14, DERL2, PLPP3, HMGN1, CPNE5, GPR82, CYCS, IFRD2, XTBD1, G0S2, NDUFAB1, DTD2, DYNLL1, UQCRQ, NPM3, NHP2, TLCD1, ARMC6, MCEMP1, GALE, TMEM126A, MACROH2A1, GET1

Column: Table_2.xlsx-ASFV_HuB20_DEGs_Clusters-Unnamed_15
Caption: HuB20 strains of coexpressed genes based on their expression patterns ( Figure 3C , **S2 Table**)  Host gene counts and DEGs with time series  Click here for additional data file
Genes (128): PSMB3, TRAPPC13, COMMD8, RPF2, IMMP1L, NOL7, GJA1, HIGD1A, RGS1, EEF1E1, GLRX3, POLR2K, MRPL17, LY96, CD48, MAGOH, HINT1, PDCD10, PSMC2, RAN, PSMA1, PSMC6, FKBP3, NMD3, NRAS, PYURF, VPS29, PET100, PSMD13, POLR2D, MRPL22, TIMM8A, EMC4, VTI1B, UCHL3, APEX1, PSMB6, UTP23, MPC1, NUTF2, ATP6V1G1, ITGB1BP1, MED8, C11orf58, PPP2CA, TUBB4B, TIMM10, SRSF3, LLPH, RSL24D1, SMIM20, DNAJC8, SNRPD1, MRPS24, TAF11, TIMM8B, CCT2, UBE2B, SNRPB2, SRP14, POLR1F, GON7, ID3, SSBP1, C10orf143, MRPL51, TRA2B, RPL7L1, MRPL48, BZW1, AK6, LSM3, AIMP1, BUD31, NFYB, MRPL42, SRP19, RAB28, MRPL18, EIF3M, MRPL46, RBX1, DCUN1D5, NOP58, PSMA4, GSTO1, TSLIG1, MRTO4, DCTN6, MRPL58, DUSP11, NME1, SDAD1, JCHAIN, COMMD9, MED31, DEGS1, FCF1, COX7A2, MRPS12, ATG5, RAP1B, COPS2, MRPS33, EXOSC1, COMMD3, NPM1, ACTR3, C1D, RCHY1, TOMM5, NIP7, YWHAH, POLE4, MCUB, UBLCP1, METTL5, STAR, BCAS2, DIABLO, YEATS4, PFDN4, IFT20, MSR1, VTA1, ATP6V1F, RPS29, UFM1

Column: Table_8.xlsx-SY18-host_gene_correlation-Host; Table_8.xlsx-HuB20-host_gene_correlation-Host
Caption: a host-virus coexpression network for each of the ASFV strains ( Figure 7 , **S8 Table**)  Pearson correlation between viral DEGs and host DEGs  Click here for additional data file
Genes (126): ARHGAP26, INTS12, IDI1, UBA3, TNFAIP3, INTS13, ATF4, C1R, ANKRD22, STAT2, ADAR, TRIM25, SSB, RIOX2, CASP1, ZFP2, KRR1, SPP1, CMPK2, SAMSN1, TMEM140, COPS2, DDX39B, CCRL2, PARVA, FCGR1A, HERC5, HSPA5, CALHM6, DESI1, FBP1, NPL, N4BP2L2, PML, TTC23L, ABHD10, ADM, MCM2, HNRNPM, CDC5L, SNX16, TMEM156, MX1, UNC13D, FUNDC1, CYSLTR2, HSPA8, GBP1, TFEC, LYSMD3, RGS1, PAK1IP1, BLZF1, SERPINB10, CLP1, LGALS3BP, MX2, POLR1F, IFIT3, CLN6, GPR82, GTF2H1, IFIT2, CRNKL1, MORC3, NASP, SDAD1, WDR89, EVI2A, EIF2AK2, USP18, IFIT5, TAP1, ETV7, NAMPT, PLIN2, PARP12, CNOT10, XBP1, RABGEF1, CAPN1, CLEC2B, FXR1, MTREX, PHAX, ACSL3, CD38, FGL2, SNW1, IRF9, CGAS, UBLCP1, IFNGR1, ADIPOQ, UBE2L6, PUM3, ZBTB11, MCL1, IFIH1, GIMAP2, STAT1, C2, RBM39, TOMM70, KYNU, ZNF322, NOP58, KPNA2, NGDN, TNFSF10, LGALS9, CWF19L2, NUP54, TNFSF13B, IKBKG, FBXO39, BTG1, ZNF148, IFI27, FOSB, NREP, PARP9, PUS3, GM2A, CXCL10, MNDA

Column: Table_6.xlsx-cluster_1-Host_genes
Caption: genes in each cluster of similar expression patterns were found ( Figure 6A , **S6 Table**)  Classification of DEGs between two strains across time points  Click here for additional data file
Genes (19): IFIH1, FBXO39, MX1, ETV7, CD38, PARP12, IRF9, CNOT10, UBE2L6, CXCL10, ZBTB11, HERC5, PARP9, EIF2AK2, ADAR, FUNDC1, TRIM25, TAP1, GBP1

Column: Table_6.xlsx-cluster_2-Host_genes
Caption: genes in each cluster of similar expression patterns were found ( Figure 6A , **S6 Table**)  Classification of DEGs between two strains across time points  Click here for additional data file
Genes (20): TNFSF13B, CMPK2, NPL, LGALS9, STAT2, MX2, PML, USP18, LGALS3BP, ARHGAP26, C2, MORC3, STAT1, IFIT3, FBP1, IFIT2, PARVA, FCGR1A, IFIT5, CALHM6

Column: Table_6.xlsx-cluster_3-Host_genes
Caption: genes in each cluster of similar expression patterns were found ( Figure 6A , **S6 Table**)  Classification of DEGs between two strains across time points  Click here for additional data file
Genes (15): KYNU, TMEM156, IFI27, CDC5L, SAMSN1, SSB, CCRL2, RIOX2, LYSMD3, XBP1, TFEC, GPR82, CGAS, WDR89, SNX16

Column: Table_6.xlsx-cluster_4-Host_genes
Caption: genes in each cluster of similar expression patterns were found ( Figure 6A , **S6 Table**)  Classification of DEGs between two strains across time points  Click here for additional data file
Genes (30): NASP, KRR1, NUP54, KPNA2, PAK1IP1, HNRNPM, NAMPT, SNW1, RABGEF1, ADM, GIMAP2, TOMM70, CYSLTR2, FOSB, MCL1, PLIN2, NGDN, IKBKG, ANKRD22, BTG1, TNFAIP3, ZFP2, ATF4, PUM3, TTC23L, CLP1, GTF2H1, PHAX, DESI1, DDX39B

Column: Table_6.xlsx-cluster_5-Host_genes
Caption: genes in each cluster of similar expression patterns were found ( Figure 6A , **S6 Table**)  Classification of DEGs between two strains across time points  Click here for additional data file
Genes (21): TNFSF10, HSPA5, CLEC2B, CAPN1, ACSL3, ADIPOQ, CASP1, NREP, EVI2A, SPP1, FGL2, MCM2, SERPINB10, GM2A, UNC13D, IDI1, ZNF322, C1R, CLN6, TMEM140, ZNF148

Column: Table_6.xlsx-cluster_6-Host_genes
Caption: genes in each cluster of similar expression patterns were found ( Figure 6A , **S6 Table**)  Classification of DEGs between two strains across time points  Click here for additional data file
Genes (21): UBA3, SDAD1, MTREX, CRNKL1, BLZF1, POLR1F, INTS12, N4BP2L2, FXR1, RGS1, UBLCP1, PUS3, INTS13, CWF19L2, ABHD10, HSPA8, IFNGR1, RBM39, COPS2, NOP58, MNDA

Column: Table_7.xlsx-GO_BP_Cluster1-Genes
Caption: type I interferon signaling, interferon-stimulated gene 15 (ISG15)-protein conjugation and the JAK-STAT cascade ( **S7 Table**)  GO BP enrichment of DEGs in clusters I and II between the two strainsacross time points  Click here for additional data file
Genes (5): EIF2AK2, HERC5, MX1, CXCL10, IFIH1

Column: Table_7.xlsx-GO_BP_Cluster2-Genes
Genes (6): STAT2, IFIT3, MORC3, STAT1, MX2, FBP1

Column: Table_5.xlsx-SY18-Genes
Caption: NF-kappaB related pathways and regulated gene expression changes in mostly the same directions ( **S5 Table**)  Host DEGs involved in NF-kB related pathways  Click here for additional data file
Genes (14): TLR9, TLR1, IKBKB, TRAF5, C3, TFRC, NFKBIA, PSMD10, RIPK2, CASP8, SPHK1, TRAF3, CD40, TRAF2

Column: Table_5.xlsx-SY18-Unnamed_17
Caption: NF-kappaB related pathways and regulated gene expression changes in mostly the same directions ( **S5 Table**)  Host DEGs involved in NF-kB related pathways  Click here for additional data file
Genes (15): TNF, TLR2, TLR1, CD40, TLR6, C3, TRAF3, TLR3, CD14, SPHK1, TNFRSF11A, TICAM1, TLR9, HMOX1, TRAF2

Column: Table_5.xlsx-SY18-Unnamed_18
Caption: NF-kappaB related pathways and regulated gene expression changes in mostly the same directions ( **S5 Table**)  Host DEGs involved in NF-kB related pathways  Click here for additional data file
Genes (21): IKBKG, TLR1, IKBKB, SQSTM1, BIRC3, CAPN3, MALT1, TNF, RIPK2, CASP8, TLR9, TRAF2, CD14, IL18, TLR3, TLR2, TLR6, NFKBIA, TRAF5, TICAM1, TRAF3

Column: Table_5.xlsx-SY18-Unnamed_20
Caption: NF-kappaB related pathways and regulated gene expression changes in mostly the same directions ( **S5 Table**)  Host DEGs involved in NF-kB related pathways  Click here for additional data file
Genes (13): TNF, TLR9, IL18, TLR1, TLR2, SPHK1, CALR, CD14, TICAM1, TLR3, RAB7B, RIPK2, PDCD4

Column: Table_5.xlsx-SY18-Unnamed_21
Caption: NF-kappaB related pathways and regulated gene expression changes in mostly the same directions ( **S5 Table**)  Host DEGs involved in NF-kB related pathways  Click here for additional data file
Genes (9): TLR9, TLR3, NFKBIA, TNF, IL18, IKBKG, CD40, RPS6KA5, IKBKB

Column: Table_5.xlsx-SY18-Unnamed_24
Caption: NF-kappaB related pathways and regulated gene expression changes in mostly the same directions ( **S5 Table**)  Host DEGs involved in NF-kB related pathways  Click here for additional data file
Genes (12): C3, TICAM1, ADAM8, IL18, CD14, CD40, TLR6, TLR1, SPHK1, TLR2, TLR9, TLR3

Column: Table_5.xlsx-SY18-Unnamed_25
Caption: NF-kappaB related pathways and regulated gene expression changes in mostly the same directions ( **S5 Table**)  Host DEGs involved in NF-kB related pathways  Click here for additional data file
Genes (13): C3, TLR3, TLR2, CD14, TRIM38, TLR1, TLR9, TICAM1, TLR6, FYN, TRAF3, RIPK2, MALT1

Column: Table_5.xlsx-SY18-Unnamed_30
Caption: NF-kappaB related pathways and regulated gene expression changes in mostly the same directions ( **S5 Table**)  Host DEGs involved in NF-kB related pathways  Click here for additional data file
Genes (18): IKBKE, TLR6, CASP8, TRIM38, TRAF2, TICAM1, BIRC3, FYN, HMOX1, TNF, TLR1, TFRC, IKBKG, IKBKB, RIPK2, CD40, TRAF5, TLR3

Column: Table_5.xlsx-SY18-Unnamed_38
Caption: NF-kappaB related pathways and regulated gene expression changes in mostly the same directions ( **S5 Table**)  Host DEGs involved in NF-kB related pathways  Click here for additional data file
Genes (26): CAT, TRIM38, IL18, RIPK2, TLR9, RAB7B, TLR2, ADAM8, CD40, TLR1, MALT1, CAPN3, TFRC, SPHK1, RPS6KA5, TLR3, IKBKG, TRAF5, TRAF2, TLR6, TICAM1, IKBKB, TNFRSF11A, NTRK1, TNF, RHEBL1

Column: Table_5.xlsx-HuB20-Genes
Caption: NF-kappaB related pathways and regulated gene expression changes in mostly the same directions ( **S5 Table**)  Host DEGs involved in NF-kB related pathways  Click here for additional data file
Genes (12): TFRC, NTRK1, APP, TLR9, NFKBIA, PSMD10, RIPK2, CASP8, IKBKB, TLR1, C3, CD40

Column: Table_5.xlsx-HuB20-Unnamed_16
Caption: NF-kappaB related pathways and regulated gene expression changes in mostly the same directions ( **S5 Table**)  Host DEGs involved in NF-kB related pathways  Click here for additional data file
Genes (16): CD40, TLR3, RIPK2, TLR9, TLR1, PSMD10, TICAM1, TLR6, TNF, SPHK1, APP, NFKBIA, IKBKB, TRAF2, CD14, TFRC

Column: Table_5.xlsx-HuB20-Unnamed_17
Caption: NF-kappaB related pathways and regulated gene expression changes in mostly the same directions ( **S5 Table**)  Host DEGs involved in NF-kB related pathways  Click here for additional data file
Genes (18): TICAM1, TLR1, ICAM1, FYN, RIPK2, C3, EIF2AK2, APP, TLR3, TNFRSF11A, SPHK1, TNF, HMOX1, MALT1, CD40, TLR6, CASP8, TRAF2

Column: Table_5.xlsx-HuB20-Unnamed_18
Caption: NF-kappaB related pathways and regulated gene expression changes in mostly the same directions ( **S5 Table**)  Host DEGs involved in NF-kB related pathways  Click here for additional data file
Genes (12): TNF, BIRC3, TFRC, TLR9, CAPN3, EIF2AK2, RIPK2, IL18, TLR3, CD14, CAT, SPHK1

Column: Table_5.xlsx-HuB20-Unnamed_19
Caption: NF-kappaB related pathways and regulated gene expression changes in mostly the same directions ( **S5 Table**)  Host DEGs involved in NF-kB related pathways  Click here for additional data file
Genes (11): TLR9, APP, CD14, RIPK2, NFKBIA, MALT1, TNF, TICAM1, TLR3, TLR1, IL18

Column: Table_5.xlsx-HuB20-Unnamed_21
Caption: NF-kappaB related pathways and regulated gene expression changes in mostly the same directions ( **S5 Table**)  Host DEGs involved in NF-kB related pathways  Click here for additional data file
Genes (9): IKBKB, TNF, CD40, APP, RPS6KA5, IL18, TLR9, TLR3, NFKBIA

Column: Table_5.xlsx-HuB20-Unnamed_22
Caption: NF-kappaB related pathways and regulated gene expression changes in mostly the same directions ( **S5 Table**)  Host DEGs involved in NF-kB related pathways  Click here for additional data file
Genes (10): NR3C2, PDCD4, APP, IL18, CD14, SPHK1, EIF2AK2, TLR3, TNF, CALR

Column: Table_5.xlsx-HuB20-Unnamed_23
Caption: NF-kappaB related pathways and regulated gene expression changes in mostly the same directions ( **S5 Table**)  Host DEGs involved in NF-kB related pathways  Click here for additional data file
Genes (15): MALT1, SPHK1, TLR1, C3, TICAM1, CD14, ADAM8, TLR9, C2, TLR3, CD40, IL18, FYN, TLR6, RIPK2

Column: Table_5.xlsx-HuB20-Unnamed_26
Caption: NF-kappaB related pathways and regulated gene expression changes in mostly the same directions ( **S5 Table**)  Host DEGs involved in NF-kB related pathways  Click here for additional data file
Genes (14): TICAM1, CASP8, TLR6, IKBKB, RIPK2, TLR1, TNF, HMOX1, FYN, TLR3, TRAF2, BIRC3, CD40, TFRC

Column: Table_5.xlsx-HuB20-Unnamed_33
Caption: NF-kappaB related pathways and regulated gene expression changes in mostly the same directions ( **S5 Table**)  Host DEGs involved in NF-kB related pathways  Click here for additional data file
Genes (21): APP, TFRC, CAPN3, CD40, TLR6, SPHK1, CAT, TLR3, IKBKB, TNF, TRAF2, RIPK2, ADAM8, TICAM1, MALT1, NTRK1, TLR9, TLR1, IL18, RPS6KA5, TNFRSF11A
